Source: Rummagene, which extracts columns of genes from supplementary tables. Genes are given as human symbols even where the study used another organism, and not in the table's order.

Genes (25): AKR1C1, C1S, CASP3, CYP2C19, DHODH, GLO1, GSTM1, HSD11B1, IL2, JAK2, JAK3, MAPK1, MMP1, MPO, PDPK1, PLA2G2A, PPARD, PPARG, PRDX5, PTGS2, PTK2B, RXRA, SHBG, TNF, XDH
Column: ECAM2020-5872980.nxml--Gene
Caption: and can be easily found in the PPI network, and the corresponding degree values (**Table 2**)  The degree value of the target proteinsJAK2DHODHMAPK1IL2TNFPTGS2 (COX2)

Genes (5): DHODH, IL2, JAK2, MAPK1, TNF
Column: ECAM2020-5872980.nxml--Abbreviation
Caption: and can be easily found in the PPI network, and the corresponding degree values (**Table 2**)  The degree value of the target proteinsJAK2DHODHMAPK1IL2TNFPTGS2 (COX2)

Genes (340): ABCB1, ABCC1, ABCG2, ABL1, ACE, ACE2, ACHE, ACP3, ADAM17, ADH1C, ADH5, ADORA1, ADORA2A, ADORA2B, ADORA3, ADRA1A, ADRA1B, ADRA1D, ADRA2A, ADRA2B, ADRA2C, ADRB1, ADRB2, ADRB3, AHR, AKR1B1, AKR1C1, AKR1C3, AKT1, ALAD, ALB, ALDH2, ALDH3A1, ALOX5, ANG, ANXA5, AOC3, APCS, APOA2, APP, AR, ARF1, ARG1, ARG2, AURKA, AURKB, AVPR2, B2M, B3GAT1, BACE1, BACE2, BCAT2, BCHE, BRS3, BTK, C1S, C8G, CA1, CA12, CA13, CA2, CA4, CA7, CA9, CACNA1G, CASP3, CASP7, CBR1, CBS, CCNB3, CCNE1, CCR3, CD38, CDA, CDK1, CDK2, CDK5, CDK5R1, CDK6, CDK7, CES1, CES2, CFB, CFD, CHEK1, CHRNA3, CLIC1, CMA1, CPB1, CRHR1, CSNK2A1, CTNNA1, CTRB1, CTSB, CTSC, CTSG, CTSK, CTSL, CTSS, CTSV, CYP11B1, CYP11B2, CYP19A1, CYP1B1, CYP26A1, CYP2C19, CYP2C9, CYP51A1, DAPK1, DDX6, DHFR, DHODH, DPEP1, DPP4, DRD4, DTYMK, DYRK1A, DYRK1B, EEA1, EGFR, EHMT2, EIF4E, ELANE, EPHB4, ERI1, ESR1, ESR2, ESRRA, ESRRG, F10, F2, F7, FAAH, FABP3, FDPS, FGF1, FGFR1, FLT3, FOLH1, GABRB3, GALE, GATM, GBA1, GC, GDA, GLO1, GLRX, GRK2, GRM4, GRM5, GSK3B, GSR, GSTA1, GSTM1, GSTO1, GSTP1, GSTT2B, HAGH, HCK, HCRTR1, HCRTR2, HK1, HMGCR, HPGDS, HRAS, HRH3, HRH4, HS3ST3A1, HSD11B1, HSD17B1, HSD17B2, HSP90AA1, HSPA1B, HTR1A, HTR1B, HTR1D, HTR2A, HTR2B, HTR2C, HTR3A, HTR5A, HTR6, HTR7, IDO1, IGF1R, IL2, IL6, INMT, INSR, JAK1, JAK2, JAK3, KCNH2, KDM4E, KDR, KIF11, KIF5B, KIT, KLKB1, LCK, LDHB, LGALS2, LGALS7, LTA4H, LYZ, MAOA, MAP3K19, MAP3K8, MAPK1, MAPK10, MAPK14, MAPK8, MAPKAPK2, MC4R, ME2, MET, MGLL, MIF, MME, MMP1, MMP2, MMP3, MMP8, MMP9, MPO, MTHFD1, MTNR1A, NCS1, NISCH, NMUR2, NOS1, NOS2, NOS3, NOX4, NQO2, NR1H2, NR3C1, NR3C2, NT5M, NUDT1, OAT, OPRD1, OPRK1, OPRM1, OTC, P2RX7, PABPC1, PAH, PARP1, PBRM1, PCK1, PDE4B, PDE4D, PDE5A, PDPK1, PGR, PIK3CG, PIK3R1, PIM1, PIP4K2C, PLA2G10, PLA2G2A, PLAU, PLEKHA4, PLG, PNP, PNPO, PPARD, PPARG, PPIA, PPP1CC, PRDX5, PREP, PRKACA, PRKDC, PSEN2, PSPH, PTGS2, PTK2B, PTPN1, PTPN11, PTPRC, PYGL, RAB5A, RBP4, RET, RFK, RGS4, RNASE3, RNASE4, RND3, RPS6KA3, RPS6KB1, RXRA, SCN9A, SERPINA6, SETD7, SHBG, SHMT1, SIGMAR1, SLC29A1, SLC6A2, SLC6A3, SLC9A1, SMARCA4, SNRPA, SOD2, SRC, STAT5A, STK17A, STK17B, STS, SULT1E1, SULT2B1, SYK, TAAR1, TACR1, TBXAS1, TERT, TGFBR1, TGM3, THRB, TNF, TNNC1, TP53, TPI1, TREM1, TSPO, TTK, TTPA, TTR, TYK2, TYMS, TYR, UCK2, UMPS, XDH, XIAP, YARS1, ZAP70
Column: 5872980.f1.xls-Table_S3-Unnamed_1
Caption: Table S1: effective information of selected compounds. Table S2: screening of candidate compounds. Table S3: a list of genes linked to all candidate compounds from Adhatoda vasica Nees. Table S4: a list of 199 genes linked to RA from DrugBank and TTD database. Table S5: the biological processes, cell composition, and molecular function annotation by String database of the selected 25 target proteins. Table S6: the KEGG analysis by String database of the selected 25 target proteins. Table S7: the docking score of all chemical constituents and MAPK1, IL2, TNF, PTGS2, DHODH, and JAK2  Click here for additional data file

Genes (190): ABCA5, ABCB1, ABCB11, ABCC1, ABCC11, ABCC2, ABCC3, ABCC4, ABCC6, ABCG2, ACAT1, ACHE, ACP5, AHR, AKR1B1, AKR1B10, AKR1C1, AKR1C3, AKR1C4, ALB, ALOX5, AMACR, ANXA1, ASIC1, BCHE, BCL2, C1QA, C1QB, C1QC, C1R, C1S, CA2, CA3, CASP1, CASP3, CCND1, CDH11, CES1, CFTR, CHUK, CIITA, CRH, CRP, CTLA4, CXCR1, CYP11B1, CYP11B2, CYP17A1, CYP19A1, CYP1A1, CYP1A2, CYP24A1, CYP27B1, CYP2A6, CYP2B6, CYP2C18, CYP2C19, CYP2C8, CYP2C9, CYP2D6, CYP2E1, CYP3A4, CYP3A43, CYP3A5, CYP3A7, CYP4A11, DHODH, EDNRA, FABP2, FCGR1A, FCGR2A, FCGR2B, FCGR2C, FCGR3A, FCGR3B, FKBP1A, GLO1, GP1BA, GSTA1, GSTA2, GSTM1, HLA-B, HLA-DQA1, HLA-DQB1, HLA-DRB1, HRH2, HSD11B1, HSD11B2, HSD3B1, HSD3B2, HSPA5, IKBKB, IL10, IL17A, IL1B, IL2RA, IL6, IRF5, KCNQ2, KCNQ3, LACC1, LTA, MAPK1, MAPK15, MAPK3, MAPK4, MAPK6, MAPK7, MC2R, MIF, MMP3, MPO, MYC, NAT2, NOS2, NR0B1, NR1I2, NR3C1, ORM1, ORM2, PADI4, PCNA, PDPK1, PGD, PLA2G1B, PLA2G2A, PPARA, PPARG, PRDX5, PRKAA1, PRKAA2, PRKAB1, PRKAB2, PRKAG1, PRKAG2, PRKAG3, PTGDR2, PTGER1, PTGR2, PTGS1, PTGS2, PTK2B, PTPN22, RAC1, RPS6KA3, RXRA, S100A7, SCN10A, SCN4A, SERPINA6, SERPINA7, SHBG, SLC10A1, SLC22A1, SLC22A11, SLC22A2, SLC22A6, SLC22A7, SLC22A8, SLC46A1, SLC7A11, SLCO1A2, SLCO1B1, SLCO1B3, SLCO2B1, STAT4, TBXAS1, TDO2, TGFB1, THBD, TLR4, TLR7, TLR9, TNF, TNFRSF1A, TNFRSF1B, TNFSF11, TP53, TPMT, TTR, UGT1A1, UGT1A3, UGT1A4, UGT1A6, UGT1A7, UGT1A8, UGT1A9, UGT2B4, UGT2B7, XDH
Column: 5872980.f1.xls-Table_S4-Unnamed_2

Genes (6): DHODH, IL2, JAK2, MAPK1, PTGS2, TNF
Column: 5872980.f1.xls-Table_S7-Table_S7_The_docking_score_of_all_chemical_constituents_and_MAPK1_IL2_TNF_PTGS2_DHODH_and_JAK2

Paper: PMC7542480
